Paper: PMC12274847
Source: Rummagene, which extracts columns of genes from supplementary tables. Genes are given as human symbols even where the study used another organism, and not in the table's order.

Column: mmc1.pdf-8-Antigen
Genes (11): CCR3, CD14, CD19, CD209, CD4, CD8A, ENPP3, IL3RA, KIT, NCAM1, PTPRC
